Paper: PMC6497731
Source: Rummagene, which extracts columns of genes from supplementary tables. Genes are given as human symbols even where the study used another organism, and not in the table's order.

Column: Table_4.XLSX-Sheet1-DEGs_related_to_colon
Caption: All relevant DEGs and DE-miRNAs are worthy of future experimental investigation, and listed in **Tables S4**  Click here for additional data file
Genes (2267): ALPK3 TTC23L ZFYVE9 GLB1L2 LYAR DBF4B MATCAP2 ZMYND19 MEGF9 ATG7 EML3 CDC23 SEMA4D PTMA CASP8 RRP7A ODF2 TPPP SSRP1 KLHDC7B HDAC4 RIPK2 DDIT3 FSTL1 WNT5A CDC25B RABGGTB CLRN1 LILRB4 MIS18BP1 CCL16 DAPK2 COBL NHLRC1 ADCK5 FOSL2 NLK MAPK4 PLB1 LRP4 DNALI1 SLC39A12 ROGDI PTCHD4 ZNF185 SPINK7 HNRNPC MCM3 GEMIN4 FER1L6 CD99L2 FCGR1A MYO6 DNAH12 DFFB SECISBP2 GRB14 RBFOX1 GPR39 ETV3 FZD3 SQLE PCDHGA8 LTF KLK3 ACYP1 ZCCHC14 WNT2 ABLIM2 TYMP NPAS3 SERPINE2 PCSK6 CDC45 DNAJB7 HDAC6 CAPN3 ZNF653 PHTF1 RSRC2 ITGB3 AMOTL1 PLCB1 GSG1 HSD17B13 FAM78B MAP3K6 EPM2AIP1 GOLGA2 GRM7 DDX43 BMS1 KLF3 SRPK3 CDX4 GRIN2C SLC38A2 TAF1D SLC22A25 ZNF99 OR13C2 SLC5A5 ATP2B2 MAD1L1 CASP4 SKA3 XRRA1 SHC1 HOXD4 KALRN CACNA1E BLTP3A PAPOLG EFNA4 PPFIBP1 UBQLN2 VEPH1 GLIS3 OAS2 OR4E2 ZNF512B CTPS2 NONO GGCT KIF19 FBXO4 PABIR3 GLUL FAM124A SLC7A2 DSCC1 CCDC171 TAPBP CACNA1A AUNIP FDXR EYA2 PRKDC PHF20 RGS4 GNL1 TLL1 LLPH RGS22 LRPPRC SNRNP200 TMOD2 PHKA1 RBM10 HCAR2 GHSR GATA2 PDGFB KCNH2 RBMX2 TNFRSF8 SERPINI2 KRTAP25-1 OR4A47 VAV3 AKT2 SIN3B PDE4B ZNF710 HRH3 SPSB3 ZFP28 ARID1A CNTNAP2 PTHLH CLDN12 NOXO1 WNK1 LIN9 PNISR MEFV MCF2 GRK3 FGD3 PLEKHM1 FANCA HHIPL2 TUBA4A MATN3 SH3GLB2 FAM20A CRLF2 KIRREL3 NPFF DISP1 TEAD4 DNAH5 CHRNA6 SMARCA4 CAMTA1 EIF4A2 WWC3 GUK1 EPB41L2 DPEP1 OR2L3 DGKG ERC2 FAM3A SP8 CACUL1 ADAMTS13 FKBP9 LTBP2 SIGLEC7 ZNF680 ZNF480 ZNF529 RAB42 GRID1 PLEKHG5 B4GALNT1 COL11A1 PSME4 GRAMD1B C2CD3 NRP2 GDAP1 MYOCD ELP3 MTHFD1L RAPGEF4 ZNG1E GLA FMNL1 POLA2 BGN NBEAL1 IL33R STMN1 TRPM2 CEP55 NINL BARD1 KMT2A PGAP6 BDKRB2 PSG6 ATP2A3 IL2RG ABCC4 TMCC1 CLASP2 FCGR2A TRAP1 HMGB1 PCDHA2 MXD4 RALGDS ZFP14 MAPK8 PCDHGA5 PYCR1 GINS4 ETV1 ANKRD11 ZFHX3 ZNF471 TOP2A ZNF558 KDM1A ATP8B2 EIF5B PURG DUOX1 PFDN2 PTPRU ITGA2 MBD4 TMEM163 NTRK3 PSMD13 FAM120C PTPRK DCAF8L2 PTPRJ DVL3 SGO1 LDAF1 HPS3 ZIM3 EBF2 DNAJC11 SEC24D NQO1 LRRC32 SMG7 CDH2 ATXN7L1 PRUNE2 CCDC149 ERP44 TP53RK ENAH DYSF SUSD3 MVD OGDHL RRP12 KIR3DL1 EIF2S2 ADARB1 RB1CC1 ZNF263 ARHGAP20 CNP STEAP4 MAP7D2 NEUROG3 SLC5A12 SUSD2 SESN3 UMODL1 HSPA4 EGF HSPBP1 ZFP90 ASB6 HS3ST3A1 PSD2 ZSCAN2 CREB3L1 UTP14C IL6ST SORL1 GPALPP1 GLMP ACAP3 CYB5R2 DCLK1 TSNAXIP1 TNF TMEM25 COL4A2 AMIGO2 TMEM94 FHIT APBB1IP KNTC1 ABCF3 ATRX AFF4 LMLN TRIM42 THEM4 ABCC6 DPP7 IGF2R NAA11 DOC2A SEC63 YY2 TMEM41B RAPGEF3 GIT2 OTUD7B TRIM29 YJEFN3 SAMD4A CHIA EFTUD2 TBL2 ERICH3 ZNF80 IGFBP7 MLLT10 HAUS3 TAOK1 KCNJ5 SLC39A8 HTR7 MEAK7 PYGO1 P4HTM ING1 MLKL MIF PRDM13 TICRR NTHL1 SSH1 SLC5A6 MSC SLC9A5 ZNF623 NALCN GLIPR1L2 DDX39B RPS20 GJB6 PCDHGA3 LTV1 ICA1 TRIP12 IL17RD MAGEB3 PRPF4 TEPSIN ATP10D TGFB3 UVSSA ECE2 TDRD6 MYBL2 PCF11 SFSWAP BCAT1 CCDC178 EIF6 TRMT61A KASH5 NPLOC4 NOB1 GYS1 TRIM59 PZP ASB4 FAM193A STYXL1 MYCN AURKA JPH3 FAM120A TRPM3 SLC52A3 CXCL1 ELOC NCOA7 PCDHGA6 PODN MTURN SPICE1 PABPC1 ZNF691 LARP4B COL5A1 DDX49 PCYT2 GLI2 SCNN1A SPG7 NFATC4 PIBF1 MASP1 GSC RPTN FYB2 PCDHB6 STK39 SLC3A2 TCP10L ABCC11 CCR4 TMX3 LIG3 ERLIN2 LTBP3 FANCM CDON PIK3CD SERPINA5 GPSM2 MDN1 SNCAIP ZNF114 EIF3C PLCB3 SMC4 DIP2B TRIM2 DLEC1 DSG4 PRPF6 ELOVL7 LLGL1 AUTS2 NLE1 DNAJC17 COL5A2 HADHA CPXM1 NFIX CNGA2 FLT4 ZNF875 GDF15 CYP17A1 GTSE1 ZNF496 ATF2 MCTP1 ZNF319 IGFN1 HNF1A PROSER2 ELAVL3 PLEKHG4 GPR4 SPNS3 PRPF39 DIAPH1 NUP62 PCDHA7 GMIP SASH1 PXK PVR HAPLN3 TPM3 FOXA1 TIMELESS NPR3 ROM1 LRFN1 SERPINA1 CIITA SOX3 EHBP1 ACD TRIO RFPL2 DMGDH PLAUR BCR PCDHGB2 ADM2 CNOT4 URB2 HRC MDGA1 NEK7 NRK EDN1 TMEM52 NAP1L1 CELSR3 SLC6A6 NBN PWP1 GRM6 STIP1 RHBDL3 VPS53 KIAA0753 CTSB KLB SRGAP2 LYN POLR1A GRM5 TTC3 NSD1 SLC39A4 CSF2RB TNFAIP6 ROS1 PDE6C NOL8 FN1 VCAN PSTK HOXC6 INTS6 PAX2 MYC IL17RC RAB3GAP2 NOC2L SPATA31D1 ASH1L TARS3 DMRT1 MAP4K4 PCDHGA4 MYO1F FAT2 NTNG2 NIPBL UBA6 CCDC97 MBNL1 PSMG3 IL6 MRE11 TP63 GCC2 CAMLG SLC9A1 POLN EPDR1 SMC5 SLC19A2 TRABD POLD2 SPATA13 ADNP IGFBP2 CROCC CYP4A11 GIPC3 DNHD1 PRKN SMYD3 PDGFRA IPO5 CEP85L FABP7 STH AXIN1 NEK6 SSH2 PLOD2 SF3B3 TSC2 TRIB3 SV2C PAICS ST3GAL1 XYLT2 MAPK12 POTEC MCM7 BICD1 TKTL2 PCDHA3 MTA2 STS MAIP1 KCNH7 SPIRE2 FOXRED1 BCO2 DIS3 CYP11A1 OR5H6 ARHGAP39 LAMB4 PLEC IL21R MYCT1 FREM2 TRUB2 CYFIP2 CNOT1 KCND1 FNDC4 NOSIP PPP1R2 SPIRE1 WDR74 CHRNA3 MARCKSL1 USP15 RDX OR6B3 CDK12 SRRT SLC44A5 CASKIN2 TCIRG1 TAX1BP1 TRIP6 TSPAN17 ADAMTS4 PCDHA8 GYPE ECM1 PCDHA1 GART ADRA2C RELB CTCFL AKTIP ZNF93 PDE4A CAPN12 BICD2 NUP214 VPS41 APOL1 LRP1 PFAS TRIOBP TPRX1 LRP3 CCDC59 SEMA6C SECISBP2L CARD10 FAH PLCH1 SORCS3 FYCO1 PRSS33 MAT2A MDM2 SH3RF2 CYLD RHOB PABPC5 GRM4 TOPBP1 OPRL1 SIAH1 CAMSAP1 PRKCI ASXL1 TP53BP1 GPATCH8 ACCSL ATG2B RGL2 WDR82 PLEKHS1 RAI1 PDE3A KIAA1958 ZNF687 ARSL SLC2A1 MYRF LPAR5 SCRN2 ZNF280D OBSCN GALNT16 MECOM GEMIN5 TCOF1 MTAP SLC4A7 PRCC SETD1B GTF3C3 TNN NDUFAF3 LRRCC1 EFR3A KCNT2 MKI67 ERG SIRT6 CNTN5 APCDD1L EIF2AK1 DCC ITGAD ZNF577 H1-4 TRIM27 ADAMTS9 CTLA4 BLID USP54 SBNO1 MED16 MAPK8IP3 OR6C65 ARHGEF6 BCAR1 CDK13 PRR5 RASA3 FAM133A FOXD4L1 TYW1 HEYL CSMD3 ANAPC2 CCN4 ITGB1 BRD3 SAT1 NLRC4 PIGG CD22 CA5A CBX6 ANGPT1 IPO11 SH3GL1 TOP1 BRD1 KDM5A MAGI2 F12 HK2 ZFAT PTPRM EPHA2 GASK1B CCNB3 NAA16 NGEF PAX6 DCAF4L1 EGLN3 ENPEP CEP170B DUOXA2 FGD5 FOXP1 ARMC8 GPR107 DKC1 CYP4F11 RP1L1 BRS3 GABRA2 ARHGEF38 NAMPT ANK1 SNRPB KIRREL2 RNFT2 FBXO46 PTPRB MORN4 MMP12 RBM19 MEN1 FGF7 LILRA5 PPEF1 ITGBL1 ZC3H7B DMD SYT4 WWOX DSG1 PLG PILRA COL22A1 PTPRD NEK2 SLC1A6 LONRF2 LCAT CD8A CALCR SLC29A2 RPGRIP1L SKIL TSSK6 CFAP61 MET MYCBP2 APBB1 MTRF1 TRIM62 TAF4 CDH23 NLRX1 SLC11A2 ZNF212 SEMA5A TENM2 NOP14 SELE ANO3 ARHGAP4 RNF8 PAX5 HDAC2 KDM4B MYEOV DMXL2 CPNE4 GNA12 RASGRF2 RGS16 ZNF695 CCDC71L PNKD SLC46A2 SEMA5B EGFR RPS6 PIK3AP1 SRGAP1 HEATR1 TPM2 DLGAP1 TREML2 ETV6 TOGARAM2 CTNNBL1 FSCN3 PCDHB12 EARS2 CYP11B1 KDM6B GPR87 FGB MYF5 SCAF1 MS4A14 CD93 F2RL3 CCDC185 LRP8 LPL AADACL3 PDPK1 ATP11A VPS52 CUBN FBXL19 GRB7 DYNC2I2 OR7A17 ZIC5 LNPEP PDE1B QPRT KDM5C PLD2 CARS1 NOTCH2 MMP19 CD86 CBL DENND2A LIG1 EFNB1 ECT2L PNPT1 PSAT1 CSF3R MYO16 PKP4 PAPLN PAK2 CRTAM KIF21B AP2A1 OR4N2 LRP6 CLEC3A DNAAF1 ARHGAP31 DDX11 MEPCE NKD1 SIPA1 NCAN COG3 NUCLEOLIN TTC14 ZNF469 GET4 EEA1 ZNF398 MBD6 NCAPH2 ATXN2L ARMC10 KLHL7 CEACAM6 CFAP299 MCC CT47A6 LBR AQP9 CLOCK PER2 CILK1 SPANXN3 SPTBN1 PIM1 CDC16 SOCS5 GPR83 WDR90 TMPRSS7 DTX1 PCDHA12 TRIP10 SLC1A7 USH2A FAM13C PHRF1 CCDC42 CRH OR52N5 LSM14A SIRPB1 RABL2A CPAP EIF3B ZNF732 LOX CCDC174 PTPRA DNAH10 PPP2R5D EPHA3 KDM1B WDR43 THRAP3 SRRM4 SLC6A11 FCRL4 CELF4 UNC80 CAMSAP3 PTBP1 SPATA2 EP400 NAA25 LRRIQ3 PIGU RAD54L LY6K FUZ TXLNA ARL10 THBS3 TMEM213 TMEM169 RPP40 OR5H14 ALG9 ADAR CHAC1 ZBTB1 RBM42 PREX2 LARS1 MICAL3 MAML2 MCM10 MPP3 CHST3 STMN3 IPPK CUX2 ZNF253 EFNB3 JMJD1C RBBP5 ALDH8A1 GABRB3 ACVR1 OR10H1 WDFY3 LMOD2 SERPINB3 TUBGCP6 SLC45A4 SUDS3 SLCO1B3 EPHB4 BAP1 KIF24 GPLD1 GGT1 ASF1B ZNF592 ZNF365 CCDC102B PALB2 ZAP70 RPS6KA4 SFTPC CPAMD8 KARS1 DSTYK HS2ST1 ANKRD36 POLR3E RNPC3 DOK1 WDR18 TRIM35 ZNF285 LRTOMT MAPKAPK2 PDX1 CTNS CILP2 SNTG1 CUL4B MAP1S SMG1 FGGY PCDHA13 ALOX5 TRIM23 CRHR2 ARHGEF4 OR2T6 H2AX POU4F3 IL2RA VAX1 USP6NL ABCA12 CHRD FAXDC2 ANGPTL4 TMA16 FTH1 BCL2L11 GTF2F1 ARHGEF15 DRC12 DDX47 QKI TNFSF11 SAMD15 MAST4 MC5R ADRA1B PLIN4 MLH3 ZBTB39 ATP8A1 MYH6 ZNF33A MEST VPS13B CYP2B6 PLEKHG7 LRCH3 TRPV4 ELK4 SERINC3 FGF1 SMAD7 ICAM4 STC2 PPP2R2B ZNF451 PCDHGB1 FERMT1 POLB FPGS NCOR2 FLAD1 TMPO ZBTB10 FBLN1 BRMS1 DUSP22 TMC2 HEXD NWD1 CCNO CEP78 CPSF3 MTFR1 MTHFD2 MMP9 OSGEPL1 TADA2A SLC28A3 IQGAP3 MAP3K4 ALK ARHGEF7 MRPL2 SLC23A2 IKBKE TNRC6A PCDHGC5 TFPI CCDC150 XIRP2 FAM227B SYCP1 CYP19A1 ABL1 MAGEB2 TMC5 PPFIA4 RNF43 MAU2 NASP ZNF280A SLC24A5 LETMD1 GRIN1 BCL2L13 KDM4D PQBP1 TRIM24 ZNF524 TBC1D4 CAMSAP2 JAK3 BAZ2A SLC6A2 CYP4F2 F2RL2 CEP120 MRAS TGFB1 POLR3H CSMD1 TNIK IRS1 XPO7 PCDHGB6 ZCCHC24 TROAP SALL3 SPOCK3 NNMT LGR5 DNAH1 PRKCSH STAU2 HNRNPA2B1 STAT1 OR1E2 C1QL1 OR5K1 DCHS1 SAFB CENPF PUS7 PIP4K2A FKBP1A VCP SLC25A17 ICAM1 PPP1CA ATG16L1 SENP1 OR4B1 PSTPIP2 KCNH5 TRIM25 SLC12A5 TEAD1 SH2B3 NHSL1 TSC1 G6PD ADAMTS14 CPLX4 PPP3R2 HTR1A HKDC1 TRIM3 NPSR1 MRGPRX1 GRHL2 DROSHA LPAR2 PHF3 CCDC186 RNF180 SCN2A CASKIN1 APOBEC3D HAVCR2 DOCK1 ATP10B RFWD3 ZNF563 CUZD1 CLK4 RPA1 RIMS1 MAP4 JMY ZBTB25 NR2C2AP ADK ZKSCAN2 OR4K15 SLC29A4 JPH4 INO80D CA9 ISLR TMEM220 ZNF516 ZDHHC9 RRP8 TEKT1 PIK3R3 MAGEC2 CHRNG INHBA DNAH14 EEF1B2 L1CAM METTL9 CD244 KLHL17 CREG2 TIE1 FRMPD2 ARMC3 SLC25A30 PAAF1 SCP2 ZNF839 RAD21 PRKCA MUC1 ZNF461 PACS2 ILF3 PCDHGB3 ULK3 DEF8 SLC6A1 ATP13A4 ZNF638 CPEB3 TWNK TMPRSS13 ANKRD34A CLIP2 PARPBP ABCA3 SLC27A3 OR7D2 PPFIA3 PRKCG IMPDH2 EPS8L1 TMEM40 OR4D10 ZFC3H1 SREK1IP1 CD44 ZNF232 FARP1 ARID5B UBAP1 FAM117B ZHX3 FASTK CDH13 RAB3C RAB3A CHAF1A NUDC ROBO3 IRS2 WWC2 AFF1 AKAP7 CD300C GIGYF2 SLC2A13 CTBP2 HDGF TRIP13 PHYHIP CDKN2A MMRN2 MED24 KRT84 TNIP2 APTX DST GPHA2 PLA2G4E FLG MTF2 DNMBP PCDHGA9 GNB4 SIPA1L3 ZNF614 SLC7A11 RAD21L1 DHX9 TBL1X ZNF473 SLC27A1 COMP COL4A1 NR2C1 ZC3H18 POLM HSF5 ME3 ADM PPP4R2 ST6GAL1 BACE1 BAG6 GPR132 NAT10 GPR85 KMT2D TEAD2 STAT5B SUFU VAC14 KDM3A PCID2 E2F4 PCDHA5 GLG1 ZBTB2 CDC6 ABL2 CRNN RTN4 TSPAN32 HCAR3 RALA SEZ6L2 SCML1 INVS PATL1 H1-3 GATAD2A ITPRIP WDR81 PCDHA4 NID1 CCDC17 TMC6 CENPN PKM SLAMF8 GINS1 KIAA1549 DOCK8 ZC3H11A RAVER1 DDX3Y KLHL1 POLG SLC28A1 SLC1A3 FAM43B TTLL5 DCAF12L2 ALG12 IKZF4 ATAD2 UNC5D DSE CLTCL1 MAPK8IP2 SLC12A6 NDUFC2 MAZ CACYBP MYO5C ACACB MAN2C1 SYT11 ZNF749 FAM131C CLCNKB FANCG JPH2 SYTL1 DNAH7 RAET1L DGCR2 CBX5 TNNC2 HLCS MRI1 DDX39A ACP3 UROC1 WDR55 CSRNP2 C2CD2 AMACR PCDHGA2 OR5T3 NCEH1 DHX37 CHEK1 SNAPC4 JSRP1 RASSF1 PAPOLB LRRC52 GFAP ANKRD26 PDPR MTTP MKKS CXCR2 LRGUK RAC1 SIRPD TRUB1 NES ULK2 KCNC1 KLF17 DICER1 DUS3L DLG1 RUSC2 ASNSD1 SERPINE1 KRT77 NOLC1 UCKL1 ADAMTS2 IL10 FGFR3 CMPK2 ADAMTS18 CLDN16 FAM91A1 APAF1 NTRK2 NME9 KIR2DL4 AKAP8 PLCB2 GLDC EIF4A1 TPX2 FPR2 PCDH15 KLK2 SLC13A1 ACAD9 UACA SYT12 ZNF721 PRDM4 ULK4 CSPP1 ROBO1 TNS1 DMKN CEP72 FKBP6 UTP3 ERGIC3 USP7 BAZ2B SPTAN1 SOX7 HDAC1 PLXNB3 TASP1 IGF1R WNT7B SART1 IGDCC3 KCNN4 ZNF609 LCE1E INF2 PIM3 KDM2B ZNF780A CHRND MAP3K8 IL1A EXOC4 WHR1 PRIM2 XCL2 FGFR2 MMP8 ATP9A GKN1 PLK3 KIF21A ELMO1 BPTF LMNB2 ASCL4 PAPOLA RPTOR COLQ TMPRSS11A MEF2B CDH6 PEX5 NKTR RALY NTM XRCC1 CEP162 DDX54 HSP90AB1 ITGB4 ZNF366 CPT1C ITGAL PRDM6 ZCCHC7 PRKD2 NXN TBX5 FST MICALL2 ENTPD2 ARID1B MRTO4 THSD7B GRK5 MATR3 CD40LG TCF7L1 HGF TNFRSF1A RUBCN PPM1E JPH1 SRCIN1 NXPH2 GSK3B ABI2 SPAG9 SOX9 ZNF142 BRD4 MTCL2 GREM1 FNDC3B NPC2 TNNT1 AGAP2 FABP6 SCLT1 UBE2C ADA FNTB SERPINB10 BCL11A ZC3H7A TSHR VWA5B1 CCL3 EPB41 TMC7 EML4 ZNF442 THOC2 RPGR EPHA10 NRG2 CELSR2 ZNF513 RNF38 ABCA4 CACNA1G PSKH2 TTC22 PLEKHA4 NUP93 KCTD15 ROBO2 EPHB6 NOTCH3 REG1A MICAL1 MT-CO2 SDAD1 ROR2 PXDNL ARHGEF2 CDHR3 SRSF9 LMO7 MED12L N4BP2L2 NTF4 NEU1 ARID2 CDK11B SLC8A2 MMP14 ARHGAP35 EHD1 BACH2 ZNF37A IVL ACE2 CD79A GJB3 RIF1 EPB41L1 STAB2 OR51E2 XRCC2 OPCML RTL1 PRKAR2A UHRF2 ZNFX1 OR51G1 SLC6A9 GCDH MXD3 RABL6 MUC16 UNC45A ATG9A CNTLN PCDHA10 UBTF AKT1 GABRE RANBP17 MTUS2 BCKDK SMC2 IGSF21 CDC73 TMEM130 TBC1D25 CCNL1 INTS3 PKDREJ ZNF782 TXLNG MAPKAPK3 HRAS TPR NSMCE1 CERKL KRR1 TLE3 TBCD GEN1 DAB1 KHSRP ATXN2 UTS2R RHEB TLR2 PCDHGB4 ARHGEF28 IGF2 PTPRE OR2M2 ELL MYH10 PCDH17 VEGFA NDUFAF6 EGFL7 ZIC4 LRRC8D ZNF580 MEI1 THBS1 SAPCD2 ITSN1 TFAP4 KIR2DS4 DDX23 ANAPC1 KIFC3 APPL1 MAMLD1 CLEC2A RPL28 BIRC5 MMP10 CD28 AOX1 ARSJ SCN5A MBD1 IKBKB ZNF527 ZNF257 DDX21 SNX25 KRT33B LIMCH1 BRD9 DRAM1 UBASH3A BRWD1 GRIN2A AKAP9 SULT1E1 EDIL3 RTN2 ADD2 TDRD5 NCOA6 KLK10 SMPD4 SLC26A5 ITGB5 PCSK9 EPHB1 MAP3K13 ZNF215 NPHP3 PCDHAC1 MUCL1 LYPD1 PCDHB2 NF1 POLD1 LINGO2 IL1RAP PIK3C2A INTS7 ATP2A2 NCOA5 PHF6 SREBF2 CNN2 MAPK11 GAS2L3 CSTF3 ATP10A TXLNB TMPRSS3 CRTC1 FDXACB1 ERBB2 MIA2 IPO9 GRHL3 DLG2 UBASH3B HTR5A SLC1A4 ARMC6 CERK EIF4B PHF11 DRC11 MAP3K5 TCERG1 TP73 ZNF799 FANCD2 PPARD PRDM15 MAGEC3 RBM47 SYT15 CSE1L GXYLT1 DCAF13 RAP2B MCM4 RUNX1 ADD1 CDK5RAP1 CNDP1 SMARCC1 YY1AP1 ALS2 PPAN-P2RY11 THBS2 ATP6V0A4 PCDHGA11 MIDN COL18A1 SRRD EPHA6 GOLGA3 SMAD9 CPD ZNF483 WWC1 SOD2 H2BC26 TAF1B ZNF616 PUM3 GGTLC1 FAT1 INPP5E CCDC60 PLAGL2 NPM1 PPARGC1A PCDHGA1 SULF2 FCHO2 LOXL2 ELFN1 FGFR4 VIPR2 GABRP NDUFS3 FAM78A JAKMIP1 ZBTB40 LARP1 COIL CCND1 HDAC5 ITPKB MBNL3 CDHR1 WDR49 NOL6 CALM1 MCHR2 CUL9 GYPB AMH SYNJ2 MS4A2 TNFRSF19 NYAP2 FAM124B DNAH8 PXN NFIC FGF23 EPC2 CYP4F8 ARHGEF10 NMUR2 TARS1 SLC35F1 ZNF423 ELK1 HTR1F RAD54B ADAM17 PFKL MYL1 ITGAX ADORA1 HCFC1 KLF6 CSMD2 PTPRO GPX1 SLCO4C1 HOOK3 PDXDC1 MYO10 GRK1 ARHGDIA PPIE PCDHB3 PHF24 GRHL1 RSAD1 GGT5 DAZL MOSPD2 PNLDC1 GNG2 AMOTL2 PARP3 SEC16B DYRK1A ARL2 TCF7L2 BAIAP2L1 MYBBP1A XKR3 HBS1L TBC1D26 FBXL6 KIF14 EFS CPA1 KMT2C ZNF177 ASNS PRKAR1B PTGS2 WNK3 HEATR6 CYP2D6 ARHGAP11A PLCZ1 DPY19L3 ZNF443 LCTL CCT5 GRIPAP1 GGCX TRAIP GYG2 PRAMEF1 NALF1 ETV7 CEP57 SMARCD1 NSUN6 HSPA12B CHGB DHODH ADIPOR1 TLE2 RYR2 ANKFY1 RASAL2 CLSTN3 SIRPA LRRC37B ETV5 AJM1 RIN3 LRRC8A LIMD1 FBXO42 RAD1 ELF2 TXNRD3 HIVEP3 KLK11 GORASP1 CEP250 ZBTB17 MLH1 PAQR9 ZNF117 GAA PPP2R2C NAV2 INPPL1 ENPP6 TSC22D1 ALDOC MLIP AP2A2 PABPC3 TNFRSF9 TADA3 CORO1C BAHD1 RNASE9 PRDM16 CACNA2D1 MAP3K15 CEP350 UBR4 SEC61A1 CCSER2 HFM1 SRRM2 GTF2E1 XCR1 SLC4A1AP FASTKD4 DOT1L S100A4 FOLH1 KCNJ13 ZDHHC8 N4BP3 UPF3A LOXHD1 PGR IL1RN EPHX4 SIRT3 SQSTM1 DDX18 PSG8 ZFYVE26 LMX1B DAXX CR1 PTPRN2 ATP13A3 PDLIM7 DENND2B KPNA2 CCDC82 ARL4C TACC3 HCN2 MRPL52 TNS4 HRH2 FZD4 EMILIN3 DPF2 SBF2 CLUH AHCY THUMPD3 HSPD1 AXIN2 ZNG1A RALGAPA1 GSS RAPGEF2 ARHGAP28 RNF213 OFD1 LONP1 F7 DYRK3 CCDC141 CHD5 IFT140 RAPH1 UST HEG1 ALPK2 CDC7 NKAIN4 VASH1 SND1 MON1B AGMO CDPF1 KIF26B CDK4 RBM6 OTX1 RD3 CS AMER1 ZNF534 ZSCAN10 RBM15 MLANA ZNF845 PPFIA2 CNTN1 ATP6AP2 TIPE3 CYTH4 ADAM32 HECW1 RPS24 IGF2BP3 RINT1 ISM1 HCLS1 RRP1B SCAMP5 DAPK1 TMTC4 SH2B1 KRTAP27-1 BRD10 SLC16A3 ZNF761 NUFIP1 GALNTL5 TIMM50 CBX3 MORN1 PHF21A CLSPN FLVCR2 FKBP15 TASOR2 PHF14 CLK2 PCDHA6 AIDA CCN6 ARHGEF40 RBM12 STK31 DPY19L4 ZNF394 EPPK1 SLC7A3 TMEM43 PCDH11X WDR72 ZSCAN20 FBXW7 SYNE2 UNC13C DAB2 HDGFL1 ABHD2 INPP4B BAHCC1 TRAF2 DENND2C SEL1L THOC1 BDNF CCNB1IP1 PKLR JARID2 DYNC1H1 ZC3H12D MED17 LEF1 KITLG LIMS2 ZNF497 SULT2B1 SV2A CRIPTO CHD2 U2AF2 NF2 POGZ SPTBN4 RBM25 CD80 ZXDB CD300LB SLITRK5 FGD2 SCLY GPC1 VIL1 MYH2 SERPINB5 UBAP2 CCDC18 DPY19L1 PCDHGA7 EPAS1 SH3PXD2A RGS12 BBS1 DMTF1 CCDC30 HFE ENKUR CBLL1 FEZ1 IRX2 PTPN12 IL32 SLFN5 OR2T1 UBE3C FOXA2 LAMA5 COL8A1 DGKB HIPK2 PDCL2 SNAI3 GHRL TPP2 HM13 SORBS2 GABRB2 TOP1MT KLHL18 AP3M2 ANXA9 XPO4 FCAR SRL NCLN SKOR1 ZC3H4 THEMIS2 TRAF4 PITX2 CREBBP PCDHA9 NUMBL GYS2 EXTL3

Column: Table_4.XLSX-Sheet1-DEGs_related_to_colon_can_be_regulated_by_DEmiRNAs
Caption: All relevant DEGs and DE-miRNAs are worthy of future experimental investigation, and listed in **Tables S4**  Click here for additional data file
Genes (1174): CRLF2 ALS2 TRPM2 DDIT3 PTPRB IVL TAOK1 PLCB1 TNFRSF9 KCNT2 DIP2B ADAMTS18 MAP3K8 CASKIN2 TRUB1 PPM1E CYP11A1 DYSF THUMPD3 CERK ZFYVE26 CHD5 SH3PXD2A CPAMD8 STAT5B PPAN-P2RY11 LYN ELAVL3 PEX5 LRP4 CHRD EPHA6 DEF8 SEMA5B AGAP2 SASH1 ATG7 EFTUD2 PRKCI SLC11A2 ZC3H7B DMXL2 JPH2 MED16 PTPRN2 FBXW7 USP6NL ANKRD11 GPR4 TRABD ATP2A3 ADIPOR1 CEP57 EGF TMEM130 N4BP2L2 PCDHA12 NCEH1 UACA SLC4A7 CDC25B JPH3 PACS2 NTRK3 GIPC3 PREX2 WNT7B IGF2R HCAR3 COL5A1 F2RL3 CILK1 PHF21A DYRK1A RBFOX1 HDAC2 UNC13C SLC8A2 GRAMD1B PLIN4 CLK2 ZBTB2 TSC22D1 SLC28A3 NCOA5 ELF2 DTX1 CCDC178 DOT1L PPP2R2B INO80D NHLRC1 PHF6 HFE NFIC HECW1 LRP3 PPP3R2 DRAM1 LRP6 EFR3A NUFIP1 PLEKHS1 MMRN2 ZNF471 ALG9 HDAC1 FAM193A EPC2 PAPOLB WWC1 MBNL3 ARID2 ATP10D LINGO2 JAK3 IL1A EP400 CSF3R PAK2 SPOCK3 TMCC1 GYG2 ADD2 POLR3E BDKRB2 TMPRSS13 PTPRJ TTC22 PHKA1 SLC6A6 LOXL2 NCAN NKTR ERGIC3 NALCN TRIOBP HNRNPC BACE1 SEZ6L2 RNF180 MYH10 FARP1 PCSK9 CACUL1 SND1 SKIL BDNF LRP8 FCGR1A NCOA7 SMYD3 PLK3 GEN1 ACVR1 RAI1 MRTO4 FAM120C MTUS2 HDAC6 RAB3GAP2 FNDC3B NME9 NAV2 KIF24 DLGAP1 ETV3 CXCR2 ATP2B2 SHC1 BMS1 NHSL1 CREG2 SMARCC1 MTURN ZHX3 ULK2 FCHO2 TNN NIPBL WDR82 MAPK8 CYFIP2 CYB5R2 ANKRD34A SPATA2 PCDHA2 MED17 RNF38 GLI2 TPX2 ZDHHC9 NAP1L1 ARHGEF4 DAPK1 PPP2R5D ARID1A UBQLN2 ECT2L KDM1B AKAP7 WDR18 DMKN ARHGDIA CHD2 NQO1 THOC2 ATP9A PCDHA9 COG3 LOXHD1 IL17RD CTBP2 GORASP1 NAMPT MCC GASK1B TRIM2 RAD54B INVS DOCK8 CTSB SLC25A30 TNS4 SRRM4 BAZ2A DBF4B PAPLN BBS1 PDE4B IL2RG PDPR TTC14 PKP4 PCDHGA3 MBD6 UTP3 SLC23A2 PDE4A USP54 HCFC1 MTCL2 FGF1 NEK7 CACNA1E PYGO1 PPP4R2 AMOTL2 SH2B1 PCDHGB3 PHF20 CD28 ARHGEF6 RPA1 CNTNAP2 TBX5 SPICE1 PIP4K2A FMNL1 PABIR3 MBNL1 MICAL3 TGFB3 COL4A1 SECISBP2L CAPN12 UBTF SLC27A1 SEC16B NMUR2 EPHX4 SLC44A5 CCSER2 GNB4 SPINK7 RNF8 FANCA PIGG SCN2A ASB6 PIM3 BCAT1 MPP3 WDR81 GATAD2A IGF2 EFNB1 LEF1 TMC7 MYCBP2 CAMSAP2 TP63 MAPK4 UNC5D HOOK3 TCERG1 CCR4 FAM133A INTS6 AUNIP EHD1 RGS4 FAM3A BCL2L13 FOXP1 PFKL KALRN ELP3 CHST3 CCN4 KDM4B PGAP6 SPIRE1 ABCF3 KLK10 KCNH7 MLIP NPLOC4 ARHGAP28 CD44 MXD3 SMARCA4 KCNH2 SYNJ2 LIMCH1 TP73 FAM78A WNT2 SLC5A6 TWNK CAMSAP1 GIGYF2 CLIP2 FLT4 KLF6 AHCY HSPD1 AUTS2 FERMT1 GRIPAP1 PTPRD MORN1 EPHB1 FREM2 CLASP2 RUSC2 OPRL1 ZNF513 SLC1A7 PCDHGA9 ADAMTS4 SIN3B DGKG ITPKB BICD2 SUDS3 EDN1 LONRF2 CEP55 PCDHGB6 SPAG9 ZNF365 DNMBP EGLN3 MTTP IL33R UBASH3B CCDC141 UBAP1 TXLNA TPP2 PCDHGB4 ST3GAL1 PCDHA1 PPFIA3 TBC1D4 CLDN12 RAB3A NONO CCND1 PTCHD4 GRIN2A FOXRED1 ADNP SORL1 GHSR BCL11A HNRNPA2B1 TRIM62 ADAMTS14 IL1RAP NCLN KRR1 SF3B3 PRCC PCDHGA8 FOSL2 PLEC APOBEC3D HSD17B13 CDHR1 DIAPH1 MS4A2 SPTBN1 SGO1 ATRX LGR5 ATP13A4 ZC3H4 DLG2 MTHFD2 RABL2A SYT12 AKTIP PUS7 CD99L2 CDC6 BAZ2B UVSSA DHX9 HTR1A TNRC6A PAPOLG CEP162 SREK1IP1 ZCCHC24 ARHGAP4 G6PD CEP170B CRTC1 VEGFA TAF4 ZKSCAN2 NXPH2 ARSJ CDH2 PTPRK NCAPH2 SCP2 FKBP1A ZC3H12D ABI2 HCAR2 TRIM35 PCDH17 ZNF423 CBX5 SERPINA1 SEL1L EXOC4 TMPRSS11A HEYL SOX7 ELK1 APPL1 NOP14 GABRB3 PLCB3 RYR2 SLC1A4 SYT15 MTHFD1L GFAP MAPKAPK3 TFPI TMPO CAMTA1 SBF2 PCDHGC5 PABPC5 NF1 SMAD9 KIF26B CD80 JMJD1C SLITRK5 ERICH3 LRRC8D FBXO4 GYS1 RPL28 CACNA1G ADORA1 EPB41 PRUNE2 GABRP PDGFRA FAT2 DPY19L3 MBD4 SCNN1A KMT2C SOCS5 TRIP12 EPB41L1 PCDHGA4 SSH1 VCAN PPP2R2C ZNF177 CALCR PCSK6 EPHA2 ENTPD2 PCDHA10 AKAP8 CBL MDGA1 ADAMTS2 FAM117B SNTG1 ITGBL1 ZNF710 TMOD2 TOP2A PAQR9 KLF3 VEPH1 CNTN1 RPGRIP1L FBXO42 SLC28A1 CUL4B EEA1 HAUS3 ATP10A CHEK1 TNS1 ZSCAN2 IGF1R ZNF592 KIF14 HDGF ERLIN2 ITGB5 HTR5A SEMA5A MYCN CYP2B6 DMD PTHLH MLLT10 CIITA PIK3C2A SIRPB1 SLC5A12 BCO2 SMG7 RAPGEF4 COL5A2 USH2A PTPRO SMC5 PSG8 EIF5B IPO11 GCC2 PCDHA3 SEC63 CELF4 LMLN KIF21B CCNL1 TRPM3 ASH1L MAP3K5 DMTF1 GYS2 SLC12A5 ITGA2 ARMC10 TCOF1 WWC3 MEGF9 CREB3L1 PXK NUCLEOLIN SERPINE2 PURG DDX21 PRDM4 PRR5 GLG1 SYT11 ZFP28 RUBCN GYPB CPD IGFN1 SUFU DAPK2 AMACR CUX2 PHF24 RAPGEF2 MLANA SEMA6C PTBP1 ZNF687 FN1 C1QL1 ACACB SLC6A1 IRS2 CPNE4 GNA12 RTN4 PODN ZNF142 SPTBN4 GLMP PDE3A DVL3 MATR3 BARD1 CEP350 EARS2 AP3M2 MYO16 CDK4 THBS2 EPHA10 MAPKAPK2 NCOA6 ATG16L1 ATP13A3 TRMT61A GXYLT1 GEMIN5 IGF2BP3 CTNS LRPPRC ATP2A2 INTS3 ZNF398 NLE1 FYCO1 PPARGC1A CD40LG BAHD1 MAML2 ERG HNF1A GRM4 GRID1 TARS3 ZFC3H1 PATL1 PHYHIP PER2 HGF SLAMF8 TMEM41B PCDH15 KITLG CTCFL CDC23 MLKL PXN TRIB3 ATXN7L1 ARHGEF2 PCDHAC1 GALNT16 ANKFY1 ZNF461 ZIC4 FBLN1 ELOVL7 NPAS3 LRP1 ATXN2L RAC1 MRAS GNG2 ITGAD PRKDC LARP1 WWOX ATP11A JAKMIP1 OPCML SRCIN1 PCDHGB2 HS2ST1 SIAH1 UROC1 DST MYL1 RALA ROBO2 PTPRU SPATA13 SLC7A11 ABHD2 FAM120A IL1RN SLC6A9 ELL HM13 PAX5 FGB TIMELESS ZCCHC14 NKD1 KLHL18 JPH4 ANKRD36 EPB41L2 LOX FAM91A1 GPR107 ANKRD26 EML4 UBA6 PIGU STC2 VAV3 TRIM29 PRKCA EMILIN3 SNCAIP DNHD1 CELSR3 DSTYK FAM124A MEN1 SLC39A12 ZNF527 KDM3A HIPK2 RIPK2 CDON MCM4 CPSF3 ARHGAP35 RABGGTB ZNF99 N4BP3 ZNF469 UNC80 CPEB3 ST6GAL1 GRHL1 TIE1 ARMC3 MDM2 FGD2 TLL1 TMEM169 MYRF RUNX1 DNALI1 MET HEG1 CNP TRIM59 DENND2C ARID5B ZNF512B ZNF691 PFDN2 APBB1 SMC2 HSF5 ATP8B2 ELOC GLUL CNDP1 PCDHGA6 SLC9A1 SIPA1L3 CRH ROBO1 ARHGEF7 LRGUK ZFYVE9 INPP5E PTPRE PIK3R3 SULF2 ZBTB39 KIAA1549 TRIP6 CTLA4 MTA2 SLC29A4 BCL2L11 RASA3 PCDHGB1 TOP1 TBL2 ZBTB1 ATXN2 ARMC8 KIFC3 CDH23 EPHB6 MTAP ELK4 PGR SCAMP5 TP53RK KCNC1 IPO5 MASP1 DNAJC11 RAD21 NUDC POGZ RALGDS SRGAP1 TADA3 GRM5 EPM2AIP1 CMPK2 NOL8 EFNB3 FKBP15 PLEKHG7 CNTN5 NDUFC2 JARID2 FBXL19 XPO4 YY1AP1 MAP3K13 LLGL1 TFAP4 DPY19L1 MYBL2 COBL PPFIBP1 RBM25 PAX6 SLC2A13 SSRP1 L1CAM SLC39A8 NTRK2 SLC19A2 NOTCH2 SORCS3 RAVER1 BRMS1 H2AX NEK6 WDR43 ZNF37A KHSRP ZNF212 SMAD7 HLCS TLE3 CSTF3 ZDHHC8 DHODH ADAR RASAL2 KDM6B MAT2A COL11A1 RBM12 GLIPR1L2 PTGS2 NR2C1 PKM SLC46A2 LSM14A WNK1 TSHR RBBP5 C2CD2 CHAC1 CDK12 MIDN CENPN QKI PDPK1 EIF4B ETV5 TYW1 RPTN KCND1 AMH ATP8A1 SLC1A3 NPM1 BACH2 MOSPD2 PRKAR2A HEATR1 PCDHGA11 TNFRSF19 PNISR SRSF9 PCF11 NCOR2 MAP3K4 PTPN12 BCR CELSR2 GSK3B DCAF12L2 MRI1 NLRX1 PRDM6 RALGAPA1 PLAGL2 PCDHGA2 PKLR GRM7 ARHGAP20 FEZ1 GPR132 PLCB2 GPSM2 MARCKSL1 SMG1 PARP3 CEP120 PCDHA8 ATP10B CCDC97 JPH1 GRM6 TMEM52 RNFT2 ARHGEF15 XPO7 RELB STK39 ARHGAP39 PKDREJ HSPBP1 GOLGA3 SSH2 PAPOLA RDX CORO1C SLC35F1 OTUD7B PPIE ADAMTS9 SLC45A4 DCLK1 HIVEP3 TBL1X SRGAP2 CHIA SREBF2 LDAF1 CD22 AMER1 TBC1D25 ATP6AP2 TMEM25 TXLNG ODF2 NSD1 METTL9 PRPF39 CNOT1 SFTPC CYTH4 PCDHA4 LRRC8A WNK3 IRS1 STEAP4 NBN PLA2G4E ADD1 PNKD SBNO1 ISLR BLTP3A KMT2A IL6ST LRRC32 TAX1BP1 LIN9 PCDHGA1 FBXO46 CASKIN1 RANBP17 PCDHGA5 SECISBP2 FST CD86 CCDC186 RHBDL3 SERPINB5 CLOCK GSS EIF4A2 CBLL1 RPS6KA4 CNTLN MEPCE NFIX CR1 CSMD2 PSME4 GRHL2 PHF14 LMX1B STS ATF2 MYCT1 NID1 SYT4 IKBKB SLC12A6 LARP4B HPS3 PCDHA6 FNTB SLC1A6 PRDM16 NUP214 TSC1 PTPRM RPGR MYOCD CLSPN HMGB1 IGFBP7 TPM2 PDE1B FOXA1 ARL4C ZXDB THBS1 MAP4 SETD1B ITGB1 DGKB PCDHA5 SH2B3 FLVCR2 TEAD2 GPR85 CSPP1 FAM43B SMARCD1 NRP2 SOX9 PHF3 VASH1 CYP4A11 CLCNKB ILF3 ARHGEF38 BRD4 ARHGEF40 ZNF563 GDAP1 BPTF ITSN1 DROSHA LRCH3 MMP14 HK2 TMEM43 TEAD1 SIRPA MAU2 NLK DENND2B BAP1 NPR3 TPPP PLOD2 RGL2 CBX6 NF2 FGD5 EXTL3 RBM15 ARHGAP31 PLEKHM1 GABRB2 MAMLD1 PDX1 EBF2 PCDHA7 TEPSIN PAX2 SQSTM1 ANO3 AFF4 AKT2 GINS4 GRK5 ZFP14 FGFR2 ATG2B STMN1 ZNF185 PXDNL JMY ITPRIP NFATC4 TCF7L1 ASXL1 GPATCH8 TICRR ZFHX3 CLK4 DLG1 ZNF253 GRIN1 ZNF609 SAMD4A SESN3 ADARB1 ALG12 CSRNP2 ABCC6 ABL1 CSMD1 KDM2B ETV6 PCDHA13 STAU2 MTF2 MYO6 ZNF451 EPDR1 SERINC3 ZBTB10 FSTL1 GIT2 DAZL DICER1 CACNA1A RALY RD3 CDK13 UTP14C PRKCG PABPC1 KDM5A SCN5A UHRF2 ZNF782 CSMD3 PSD2 USP7 PCDHGA7 ABL2 CAMSAP3 PPARD COL4A2 WDR72 ZNF280D KMT2D FLAD1 FZD4 RAPH1 TKTL2 TAPBP GTF2E1 OSGEPL1 AMOTL1 DNAH5 SLC38A2 WDFY3 ING1 KCTD15 ZNF319 MAPK8IP3 AKAP9

Column: Table_4.XLSX-Sheet1-Important
Caption: All relevant DEGs and DE-miRNAs are worthy of future experimental investigation, and listed in **Tables S4**  Click here for additional data file
Genes (25): PIK3CD TCF7L1 TCF7L2 MLH1 HRAS RAC1 AKT2 CCND1 TGFB3 RALGDS GSK3B BCL2L11 AXIN2 APPL1 LEF1 AKT1 TGFB1 AXIN1 MAPK8 EGF PIK3R3 BIRC5 EGFR RALA MYC
